Paper: PMC10155898
Gene lists read by software from the paper's tables and supplementary files (Rummagene). Names were converted to human gene symbols, whatever the organism studied; row order is not kept.

Column: hs9-7-e881-s001.docx-2-Specificity
Genes (20): CD14, CD19, CD24, CD27, CD28, CD33, CD38, CD4, CD55, CD69, CD80, CD8A, CEACAM8, FUT4, GPRC5D, IL3RA, IL7R, NCAM1, SDC1, TNFRSF9
